Gene lists read by software from the paper's tables and supplementary files (Rummagene). Names were converted to human gene symbols, whatever the organism studied; row order is not kept.

Genes (11): CALB1, CNP, CTSB, CTSD, CTSF, CTSK, GAA, GFAP, GPNMB, PLP1, PSAP
Column: v1.xml-Table_4-Biomarkers

Paper: PMC9098683
